Paper: PMC4479703
Gene lists read by software from the paper's tables and supplementary files (Rummagene). Names were converted to human gene symbols, whatever the organism studied; row order is not kept.

Column: mbo003152375st1.xlsx-Secondary_Screen-Location_Row-Col
Caption: while 293 reduced growth and 109 improved growth at 3% O2 (Fig. 1B; see **Table S1**)  (Primary Sceen Tab) siRNA screening data for the 9,102 genes that were screened. (Secondary Screen Tab) Included are parasite and host cell growth data for the 218 genes that were screened. Note that #NUM! indicates that the number was incalculable  Table S1, XLSX file, 2.5 MB
Genes (34): F3, F11, C2, F2, ARHGEF15, ACKR2, C6, F10, UBA7, C6orf47, C5, DIO2, GPANK1, CD80, F9, C9, PLEKHM1, C7, DIO3, F8, C4A, BAG6, MSH5, MAB21L3, C3, F7, F5, ENPP3, CLIC1, C12orf57, CENPX, WHR1, NDUFA2, ATP5PF

Column: mbo003152375st1.xlsx-Secondary_Screen-Gene_Symbol
Genes (217): CHRNA7, ZNF35, MBD3, ATP12A, PIGR, TKTL2, PPP1R16B, CHN1, THOC2, SMAD6, FCN3, USP9Y, ATP1A1, SH3KBP1, SLC7A14, LDHD, ZNF257, PLAT, RBM22, THOP1, PYDC1, OXNAD1, ETF1, SREBF2, ASIC4, SEZ6L2, RASSF2, IDH3B, RNF125, IBSP, TFPI, NXF3, TFR2, NEK2, ZKSCAN8, TNFRSF10A, SUFU, ZNF407, PSMC5, KCNJ14, PALLD, ST3GAL1, ABAT, PAX7, F2, TRIM31, SSC4D, DNASE2B, CCT4, APP, PTGR3, BBOX1, PIK3R2, NOL6, RYK, ARL4C, RIPK1, RASL10A, OPN3, BIRC2, KCNIP3, CAMP, KCNN1, ZNF382, PKD1L2, RFX4, SEPTIN11, SNW1, MMP25, MPHOSPH10, SERINC1, S100A2, U2AF1, INHBA, GCM1, ZNF266, ANXA2, SLC25A39, ATP6V1B2, HPCA, CCNA2, KRTAP5-3, PDE6D, RBM25, DOCK10, TUBGCP6, P3H3, SLC7A2, BRF2, ST8SIA1, HSPB2, KIF11, SNX1, SLC12A9, S100A11, STX7, NFS1, GPRC6A, GAK, PTGR2, ZSCAN4, MICAL1, KCTD4, PGGT1B, FMOD, ZNF222, THY1, OGT, VHL, GNG4, ZNF165, SLC46A1, USP8, GPX5, ATP6V1E1, PKD1L3, CAMKK2, ARHGAP30, RIPK2, LIN9, STX5, ZNF197, PFKP, CLCN3, LAMB3, CALB2, RPN2, RAB3IP, CHST2, TSC22D1, CDKN2C, TRIB2, UGDH, PAX3, UBE2D2, SMC2, NRF1, ARHGAP9, UGCG, ZNF875, CDK2AP1, USPL1, SLC5A3, ZSCAN2, ZBTB40, SKP2, PCDHGA7, FLOT2, DDX1, HSD3B2, CTRL, RHOBTB2, DYNLRB1, TCP1, SYMPK, RAB5C, ASAP1, GALM, RAB33B, ACVR1C, SEMA6A, PIM1, STX10, HLCS, SLC7A11, LTB4R, BCKDK, BAIAP2, CCN4, PYCR1, ZNF335, ATP6V0C, TST, SLCO6A1, CDH23, SHC1, RANBP2, ZNF578, STYK1, DBT, GUSB, SPTLC2, CALM2, ZNF575, S100A8, STK10, LAMA3, HSF1, TUFM, PCDHB11, LILRA4, HK2, HSD3B7, HSPA4L, SLU7, RRM1, RHOD, TXNDC17, FOXA2, SYT1, ACACA, LMAN2, KCNH7, KLF17, SLC6A8, TUBA4A, ARHGAP12, GSPT1, ABHD3, ZBTB7B, CCNT1, NXNL1, SEMA6D, BACE1, SMC1A, FGD1, SCD5
